Paper: PMC7841906
Source: Rummagene, which extracts columns of genes from supplementary tables. Genes are given as human symbols even where the study used another organism, and not in the table's order.

Column: 12935_2021_1767_MOESM2_ESM.xlsx-miRDB-Gene_Symbol
Caption: After confirming that circ_00000**2**  Additional file 2. The targets of miR-142-5p in StarBase, miRDB and TargetScan databases
Genes (1126): ZC3H13 SLC2A13 PIBF1 ETAA1 SHISA3 FIP1L1 FGF13 POFUT4 DIO2 ACKR3 ZNF45 TMF1 PDE4D LPGAT1 RC3H1 ANGPTL5 ELOC ACTN4 ERBB4 PAPOLA FKBP7 C11orf87 MOSPD2 GAB1 AMBN NUDT4 GIT2 TMEM255A POGLUT3 FMNL3 CYLD CDYL VHL ARID4B IPMK PTPN12 CDC50A EIF4E3 PCGF3 SIX4 PERP NRG1 ZBTB11 CFAP65 PIP4P2 GNPDA2 SCARB2 BRIX1 CREB1 MCMDC2 CHD9 ZNF670 SGMS1 DUXA SLC6A6 SEL1L3 CDK17 MAPK10 TM9SF3 PGM3 TRPC4 KLHL6 PDS5B CNTN1 POLR3G TRIM55 TVP23C SH3YL1 RALGPS2 BICD1 BCLAF3 GTF3C2 SYT14 PCNX1 MAL2 ZNF680 UBLCP1 TBCK CSMD3 ST8SIA4 FAM107B MMUT FAXC MYO10 SKAP2 FIGN ARID1A CWC22 AFF4 JADE1 RNF180 MICAL2 CCSER1 CUL2 SLC15A2 ZMYND11 HAPLN1 UCHL3 SESTD1 RGPD8 IL22 ANKRD29 CAST ZFPL1 GPATCH11 ANO2 LCORL ACTBL2 SLC30A8 RORA WDR41 ASH1L EPHA5 DDX21 STX17 MTHFR TRIOBP CCDC92 MYO1C RIOK2 DAP3 DENR CAMSAP2 NPC1 UBR3 ZNF26 CXCL14 MSRB3 PAPOLB SLC14A2 ZNF831 GOLT1B FAM3C SAMTOR CDC42BPA ZFX TRAF3IP2 SIRT7 EMB LRRC18 B4GALT6 FER BMPR2 RNF138 TRIM2 KIAA1143 SCUBE3 ELAVL4 NCAPG2 PRDM8 EIF1AY SLITRK4 HSPA8 DUSP18 CDC37L1 ACYP2 NPAS4 MED13 RPRD1A ENPEP ZNF624 SLC31A2 SLC25A21 HAUS8 MSL2 DUSP2 SETD2 SPIN4 ARRDC3 TBL1XR1 LDB2 EXO1 AQP11 CNTNAP2 ACADSB LSM8 MACC1 RWDD2A MED12L IFRD2 IGFL1 TMX4 ALG10B RWDD4 SNX3 ABHD13 CERT1 TMEFF2 KIF20B TMEM170B NBN ZNF800 TRPC4AP TOX2 CTBS DYNC1I1 TBX3 SLC5A3 PPM1B SETD3 WWP1 FAM174A TNFAIP3 RAB10 FZD3 TMEM59 PLEKHJ1 ZNF569 RGMB MBTD1 ALCAM HSPH1 NRF1 RAD21 MOB4 DNAJC25 AFG1L SPAG9 UBE2K CRY2 TMEM120B SUB1 KCNJ13 MOSMO TDRD15 CXADR POMP ACIN1 LHX8 SUPT20H TRIM23 LSAMP FEM1C ACSL3 STAG1 SLC35A1 SRSF6 PLAUR PAICS PPP3R1 EGF CIT PRKG1 BHLHE41 GDNF SLC12A1 LONRF2 PHF3 STK38L SOCS1 LRP2 FZD7 ZNF770 CD34 MLH3 ETV1 METTL6 TANC1 PROX1 ARL17A HSPE1-MOB4 TPBG LHFPL3 CEP120 ZNF181 CCSAP NR1D2 SGIP1 ZDHHC21 CLINT1 MIGA1 CSF2RB RAB21 GUCY1A2 CPSF2 FNIP1 FRMD6 CCDC68 TMEM265 ARMC8 PDCD6IP PTGFRN GPATCH2L CASP1 PIWIL3 SLC24A2 E2F7 LRP1B BAZ2A TNS1 UGDH ITGA9 EIF3J DNAI7 DORIP1 C14orf132 ZNF512B USP53 TAFA1 GIPR TMPRSS11D PRP4K GCH1 DCAF12 CTNNA3 ANKRD62 NR0B2 SYCP2 CREBRF ITPRIPL2 ROCK1 TXNDC9 MS4A7 CD109 CFHR3 RAB11FIP5 MCF2L2 ZNF470 STRN3 ATP1B4 ARSJ CDKL5 NFX1 MKLN1 UHMK1 JCAD NMBR RGPD6 CD47 ZBTB6 TBCA AK7 SMURF1 RBM44 ZNF599 REG3G CDC42EP3 AHR TNIP2 FGFR1OP2 HECA HIPK1 KBTBD12 ZC3H11A CD69 GK5 CDK19 B2M RETREG2 S1PR1 IER5L LRRC28 DYNLT1 PI4K2B EMC4 ENAM AVPR1A CLOCK CSAD TAP2 GCC2 CUL3 JPH1 MATCAP2 LIMS1 LRP8 EIF5A2 POPDC1 SHE PCDHB12 ZNF486 IGF2BP3 SH3KBP1 CBX3 VGLL3 DCBLD2 ZNF445 FAM91A1 FAM111A SOX5 KGD4 EPAS1 TIFAB CRIPT PTPN4 GPR155 TMTC1 RNASEL MYF5 TMX3 ATXN1 MBD1 ALG9 BMPR1A FRMD5 ERO1B BRWD3 IL22RA2 DNAJC13 G6PC2 FBXO22 SRSF12 SMIM17 DDX52 GSK3B PRELID2 SLC38A2 SESN1 HOMER1 PKN2 MORN2 GLIPR1 ROCK2 ZFHX3 SFXN1 PUM1 PRKCB TRIM36 ANO3 HOXB2 MED17 MYO1D UFL1 RHBDD1 MTCP1 STC1 KCNJ16 FBXW2 UBE2J1 HSD11B1 NR2C1 STXBP5L BACE1 CCR6 ATG16L1 ZYG11B DHRSX NR1I2 TNFAIP6 VPS50 PRKRA MASTL EGLN3 SWSAP1 PGM2 CCL28 PRLR SMAD2 ABHD10 TPR CAPN10 PLPP6 SAMD12 TRA2A ATF1 FJX1 RSF1 LY75 ZFP36 FBXW11 TOPORS C5 ZNF471 UBE3B ZNF827 FBXO3 MTMR10 SLAIN2 RICTOR TTC19 BRD1 UBXN2A ONECUT2 PUM2 PTBP3 MCU ZBTB20 SYT11 SNX16 RNH1 RRP15 BTBD10 CYTH2 PLEKHM3 NEK1 MAP4K3 N4BP2L1 SRGAP1 AGAP1 TVP23B MBD2 PIGW BMP2 ECPAS EFCAB7 NEK7 TET2 ADIPOR2 GLYAT UPF3A FAM124B GASK1A SPRY3 ST6GALNAC5 PRDM11 VMP1 FBXO38 VCL ARHGEF12 CCNH ACBD5 ZNF701 SLC30A4 DGKH DDHD2 IFIT5 ZBTB35 ADGRL3 MPZL2 ZFHX4 RPS6KA4 SMAD5 ZNF513 CISD2 LZIC VSTM2A ARG1 STAU2 CNEP1R1 EDNRB DBX2 DCTN6 NOG PLSCR4 CDC20B ARHGEF38 SSH2 SLC9A2 REST DGKI NPAT ACTR3B UBE3D ASB11 CAMK2A ING3 PROM1 NMUR2 GPATCH8 STT3B ATP7A GBP6 DRD1 KLF11 SLC26A3 SAMD8 ZBTB43 SLC12A2 SLC44A5 ZC3H12C CLCC1 SLC18A2 SCN3B PTP4A1 RNF146 LCLAT1 MAP9 YWHAH MYT1L SLC36A4 NEDD4L FGF12 TIAM1 CCPG1 VPS54 KRR1 DCHS1 ANGEL2 STS LHX1 BCO2 GPBP1L1 ZNF737 MAML1 PAIP1 ARID2 AEBP2 RBM24 ARPIN ZNF749 ANKRD28 GOLM2 C8orf34 PLEKHA8 BOD1L1 LPP PLEKHH2 SP2 FAM131B USH2A DNAJB14 TMEM71 SPOCK2 ITGAV NALF1 TUT4 MAP3K2 ZDHHC17 CA8 HSPA5 CADM2 MCL1 CCNT1 DHODH ZNF587 RGPD5 GANC EPB41L4A TOE1 ZFPM2 RANGRF ULK1 TRIM13 SLC25A24 DCAF4L2 RFK ANKRD26 TMEM215 CLIP4 NKX3-1 LEFTY2 MEGF10 CZIB FAM50B LEMD3 SANBR HAVCR1 DCUN1D4 RHOA MAL PGRMC2 USP25 YTHDF3 ZSCAN12 DBR1 METTL9 CCDC80 CNTN5 TRIP10 PIK3C2A SLC67A2 ARHGEF40 CTAGE1 FGG UBE4A PRPF18 MCM10 PAX6 MINDY2 FMOD POSTN RHOQ FAM133A YOD1 CACNG7 RAB4A PHYHIPL RAB11B RGPD4 FAM162B JAG1 C5orf24 TOR1B UNC80 SACS FBXL3 OOSP2 NCKAP1 CEP97 NT5C1B-RDH14 MCTP2 KRAS CLK4 SLC25A46 MTR ADAMTS1 HLTF BNIP2 SLC15A5 KITLG CHAC1 CDADC1 NDFIP2 GRSF1 HOXD8 GRM7 HERPUD1 PPP6C TMEM65 SOX7 TMEM216 MAN1A1 SGTB FAM135A USP10 FBXO33 ZFP91 IL33 RUNX1T1 SCRN3 BCOR HS2ST1 MMD HELQ OTX2 C11orf71 PRNP SIKE1 SLC25A32 FGD6 IRF9 BTBD1 APOL6 STARD13 ZBTB41 SLC16A9 LMX1A ADAMTS5 CBLN4 MBNL3 SMYD4 FREM2 U2SURP TRUB1 MYCN SLC6A15 LRP12 CHRM2 C18orf54 NHLH2 CHORDC1 C21orf91 PIAS2 TTPA ARHGEF6 ZBTB37 KCNA4 SH3RF3 MAP2 SNX6 DENND1B ZXDC MBIP GCNT1 SRI SLC25A38 HOOK3 SLC7A11 MDM4 MYO5B CWC25 IGF1 DLX3 KLF8 SDHC F2RL1 SH3TC2 AP4E1 TCF12 VSTM4 MAGI3 NR3C1 PHC1 SLC71A1 EFCAB14 PLPPR1 ELAVL2 PLEKHA3 CASK ADAM20 SDHB CAPN7 BMI1 PRKAA2 DYNC1I2 CUL4A ZBTB34 PHLDA1 BTBD7 ZNF264 PSD3 OGFRL1 USP32 ACER3 ZFYVE26 MEMO1 SETX IKZF2 CPD MIB1 MTMR2 MED6 PTPRB SAXO2 OSBPL6 CAV2 ATAD2 USP38 TGFBR2 KLF10 ATP13A3 YY1 RETREG1 SLC23A2 CPEB2 BLCAP GALNT15 PCDHB4 CNOT11 LEPROT STK38 SELENOK CYB5A DPY19L3 STT3A P2RY13 B3GNT5 CKAP2L DLGAP1 RBM47 STXBP4 LIPF PPM1K CALHM4 PTGER3 RAB6B AKAP11 TNFSF13B ZCCHC14 ACVR2B LHFPL6 CHIC1 PRKCA NENF VIRMA SGCD SLC36A1 GRIA2 C6orf120 ROBO1 MCTS1 CALD1 SLC30A7 APBB3 TRIM3 GNG12 CCDC91 SMU1 TBX22 GEMIN8 APPL1 CEP57L1 SWI5 NMD3 BMX KCNN3 NCK2 KIAA0825 CEP290 SYNJ1 ADAMTS18 ST8SIA1 PPM1A KIF13A ANKS1B FBXO21 IL6ST XYLB FMR1 PCBP1 RAB9B TSC22D2 SUN1 SHISAL2B RAB27B RERG NUDT2 SREBF1 TET1 IQCJ-SCHIP1 SSH1 STAU1 FNDC3B TCF21 TBC1D9 ADGRB3 AADAC MTFR1 CDH24 C1GALT1 NIN PHIP BECN1 UBE2D1 AMMECR1 ARHGAP11A SLC9A6 ABCA1 SH2D1A PRPF40A CD5L IQSEC1 ZNF24 GBP5 USP9X TMEM245 KNG1 ZBTB8A KCNS3 MAP3K20 KLHL24 DIAPH2 APELA FAM184A UBE2A FBRSL1 ACTC1 SSBP2 RNF141 CDC25A CAMTA1 CTSV RHOC SNX1 LRRC8B CPNE8 RB1CC1 HDLBP EDRF1 GNAI1 TRMT6 REV3L TMEM38B TLCD4 NFE2L2 UBL3 ATP1B1 LYST ZNF454 NEXMIF CNNM3 SELENOT ATXN7L2 DLG1 IGSF3 MRTFB RNF128 TENM3 GOLPH3 ELK4 CHM SPART PLEKHG7 RPS6KA5 PCDHGA7 MGARP PRRG4 SLC16A12 ANGPT2 WNK1 WDHD1 FCHO2 RHOT1 CAPRIN2 CFHR4 RCN2 FHIT SLAIN1 NSD3 SPTLC2 ITGAM CLIC4 CARF CPNE4 IL17F TFEC CAV1 ABCC5 OTUD4 MED28 ASB3 CCNT2 MED14 RRM2B ASB7 NETO2 VPS13B TTC8 POU2F1 GRIK1 IQCE LDB3 MAGI2 PPP3CA ADAM17 NUP133 PTEN CDC42SE2 SCN2A ZNF736 TBX18 DNAJC7 CDK5 TTL TBC1D8 ZBTB1 RAP1A ZNF74 ETNK1 CACNA1E PSAT1 CLVS2 TRIM15 LUZP2 DTWD2 EXOC5 FAM47E GATM PGM2L1 EPN2 MID2 NFAT5 PIP5K1B MCTP1 CHSY3 CEP43 PINK1 CACNA1B KLHL15 SEC62 PIK3CA CILK1 STK17B CLEC12A ZDHHC2 IPO5 GDI2 HIVEP2 SPTBN1 ZC3H12B NBEA TBC1D8B STK35 APPBP2 THAP2 ELF1 TBC1D4 HNRNPH3 GPC6 ZNF600 PREX1 PAFAH1B2 ZNF713 ABCB5 SGCE ACAD11 TCEA1 DIAPH3 ARID1B ZNF239 C1D BIN2 HYCC1 DNASE2B ABCC4 KLHL9 LMBR1 ALS2 COMMD3-BMI1 PXYLP1 C8orf82 FBXO30 USP13 HDAC4 SYNPO2 PPM1N CCNG2 SORBS1 SLC25A37 MARVELD3 SPEN PROK2 LACTB DNAJB4 POLR1C SUPT7L LSM14A ARHGAP20 TMEM108 MCFD2 CYTIP GAS7 PREPL KAT6A DDX5 KCNK1 ERH ZNF326 ZFP3 SLC11A2 UBN2 PDLIM5 PLAGL1 FAM199X TNKS2 QKI RAD50 WWP2 ZNF503 ANKIB1 ACSL6 PLD1 KCNQ5 KIAA1586 DMD GOPC

Column: 12935_2021_1767_MOESM2_ESM.xlsx-TargetScan-Target_gene
Caption: After confirming that circ_00000**2**  Additional file 2. The targets of miR-142-5p in StarBase, miRDB and TargetScan databases
Genes (939): ZFHX4 FRZB ZFAND3 ST8SIA4 DHX35 APPBP2 IGSF10 CALN1 TP53BP2 ALS2 QKI SIX4 RHOT1 NECAB1 PRUNE1 MTX3 FSTL4 UCHL3 ACTN4 CIC GARRE1 KCNK1 SLC16A12 PTEN USP10 FAM171B GINM1 REV3L NUP37 NRG1 PRRG4 GK KLHL14 C6orf62 REST MGLL NKX3-1 CTDSPL2 SCHIP1 PLEKHG7 PDLIM5 SLC18A2 ZNF512B AMMECR1 MGAT4B ATP1B1 XIAP MYO1D PFKP DSTYK STK38L PROX1 SUCNR1 ZNF777 VMP1 TSC22D2 YY1 BOD1L1 SHISAL1 ARHGEF40 G3BP1 TP53INP1 SETD3 HERC3 TCF7L1 ANKRD12 PLAAT3 SELENOT DCAF5 TRPC3 ANKRD33B FCHO2 HOXA10 MMS22L ISY1-RAB43 NALF1 SYT2 CADM1 LNPEP PRNP KCNMB3 SNIP1 BTG1 NT5C1B SLC7A11 HIPK1 EHD4 DTL BTG3 CARM1 ELP5 TMEM108 PIK3CA ZBTB7A FGF12 LUC7L MTDH F2RL1 EDNRB EIF5B TRIM3 CBLB UST CASK EGLN3 RAB11B CDON MEX3D PTPRB EFCAB14 SLC2A13 BECN1 ARSJ MEA1 LLPH CBLN4 ANKIB1 IPO5 SLAIN2 MTSS2 MYT1L USP46 LY75-CD302 HOXB2 FOS TMEM236 CILK1 ARID1A HMGCS1 PAPPA2 RWDD2A CBX3 H1-0 EYA4 C2CD2 CCDC92 TRIP11 KGD4 SGCE NAA50 NETO2 MOSPD1 ABCG4 ADAMTS1 VPS54 SLC17A7 TENM3 CPSF6 ZBTB47 FAM124B ABCA1 SUMO2 SERP1 RHOBTB1 AZIN1 MED12L PDGFRA ACTR8 YTHDF3 SIRT7 ANKRD27 VSTM4 MBD5 ALAS1 RERE MZT1 RLIM LSM6 SP9 SNTB2 SLC67A2 USP9X FAM107B DBNL LUZP2 BAMBI CA5B UBE3C CD274 ATG16L1 ZNF275 OTX2 TBC1D9 GRSF1 B4GALT4 RAPSN MAPK6 LRP12 RNF217 RAB11FIP5 SHC4 TMEM54 FGF16 FGF7 WNT11 RBM24 MITF RAB6B PBRM1 MEX3A FAM219B ANKRD17 WASF3 STK11 ZNF703 CTSA DMD HMGCLL1 HSPA4L SUN1 PREX1 SNX16 PLEKHJ1 DCAF12 CNEP1R1 NFAT5 RAPGEF1 CIBAR1 SLAIN1 TTPA CLCN5 STK35 ANKRD29 DCHS1 KPNA4 ACIN1 SSH1 SYT7 UBE2D1 DLD SHC3 ZFX ZNF503 LZIC SMAD5 HRK MYO9A ZNF24 SPAG9 DNAL1 TSPAN14 ZBTB34 POT1 SREBF1 SGTB TMEM245 DDI2 FNIP1 TIFAB SLK PLD1 ONECUT3 BMPR1A TNIK CAPN10 NFE2L2 SLC16A9 HNRNPH3 TGFBR2 SPTBN1 ATF7IP2 ZCCHC2 GLUD2 KIAA1671 SART3 ROBO1 ONECUT2 YAF2 DDX5 GPR37 KAT6B KITLG GALNT15 CNTNAP2 ZDHHC20 ITGAV APLN PBX1 ATL3 ALCAM ADAM12 C21orf91 MBTD1 KICS2 OTUD4 BTBD1 DORIP1 MCL1 RNF125 PTGR3 OTUD3 TNFAIP3 RHOA PHLDA1 CHD9 GLB1L NFATC3 MFN1 BLCAP AHR WWP1 ONECUT1 STK38 MBNL3 CDC25A PARD6B GOSR1 PCBP2 VASH2 ACKR3 ZFYVE26 FSD2 LHX9 ATP2B4 DHX40 NEXMIF HSD11B1 TRIOBP LARS1 RC3H1 STC1 DAB1 ATOH1 NBEA UNKL DIAPH3 ROCK1 MXI1 SGCD STYX COX7B OSTF1 CAMK2A BCLAF3 RPS6KA3 AFF4 REPS2 MSH6 KCNB1 TPPP NKX6-1 MEIS2 STRBP FBXL3 QSER1 LRP4 TMEM38B KCNJ10 CPEB3 PANK3 C3orf70 TVP23B PHIP SUB1 SYNJ1 TAF10 TNKS2 NADK2 FOXJ2 RGPD6 KRR1 FOXP1 RAB3GAP2 CXCL14 SH3D19 PPARGC1B SORBS1 TLE4 PTS NPLOC4 SH3RF3 TOGARAM2 SYDE2 U2SURP POPDC1 DLG1 CUL4A SMAD2 RNH1 UBXN7 ATF6 MINDY2 ID2 MGAT5 RORA PTPRD NFIA ZC3H12C NR2C1 ATXN1 RIC8B RANGRF MASTL NOG PRPF40A TANC2 FGG RIMS1 BRWD1 RGMA CSMD3 UBE2Z MPPED2 ABCD2 SNX3 KLF10 ITGB8 TRPC4 RIMKLA SLC30A4 EGR2 DIDO1 POU3F1 CYP26B1 RAB11A TMTC1 ARID1B ADAMTS5 FIP1L1 HSDL1 RSF1 TMEFF2 PPP3CA BRWD3 STRN3 FBRSL1 GEMIN8 USP15 SEL1L3 ISM2 DSG4 UBE2E3 RERG MTERF4 SIVA1 HOXC12 TTC28 ACTC1 ZNF831 ARHGEF6 PRDM8 SLITRK4 STON2 ADGRL3 ROR1 KCNRG ACTR3 RAB43 BCOR CCNG2 KCNA4 ELP4 IGF1 TCF12 PIP4K2C HAS3 PAX6 LHFPL3 CACNG7 BAZ2A RPP14 SETD1A CDC37L1 UBR3 DRD1 SELENOK MSRB3 CREBRF ATG7 SLC6A5 ATP7A FIGN ENTPD1 HMGN5 TOX CELF5 KIAA1328 PPL TRIM32 CRPPA KMT2D ELOC JARID2 MYCN POSTN ZNF462 ERN1 TRPC4AP ZBTB8A KMT5A GUCY1B1 CAPN7 CALM1 RANBP2 OSR1 SLC22A23 PPM1G ULK1 CERCAM TNRC6C ADGRD1 MAF LY75 RAB22A RGMB UBE2J1 EFNA5 CEBPD SLC24A2 RTN1 VGLL4 MYF5 KCNJ6 MYL12A GLCE ZBTB37 TAF3 ENTREP2 TGFB2 FBXO38 SLC36A1 CRY2 TSPAN3 SCN1A MAML1 TCF21 MIER3 SLC30A7 HIVEP2 DUSP2 PDS5B DNMT1 EBF3 CCND1 RPN2 DLX3 SLC6A6 RRAGD COG3 ELAVL4 H3-3A GDF11 BRPF3 JAK1 DCTN6 WDR26 CLOCK GXYLT1 ZNF148 DIPK2A LTAP1 HNRNPU SLC26A3 CNNM2 JPT1 GDNF SPSB1 ST6GALNAC3 ZBTB20 BNIP2 GRWD1 MAT2B CD69 GCC2 SAMD8 ATG2B DLG2 SLC25A15 FAM131B TRIM36 SETX HS3ST3A1 NFE2L3 PUM1 TFAP2B SPPL2A FBXO3 BTBD7 EGR3 GTF3C2 HSPA13 EPN2 HECA NRIP3 NPNT GATA3 STOX2 GSK3B VPS29 SSBP2 KRIT1 MELK SRI TMEM158 FRMD5 SOWAHC HERPUD1 PBX3 PLXND1 GRIN2B CDH24 PGRMC2 AKAP11 RHOQ ARID2 LEPROT PURA NBEAL1 SETD2 NR4A3 ZFYVE21 FGD4 CEP170 ALX4 SACS NT5C1B-RDH14 TTC39C MAGI3 CASD1 CDK6 TAOK2 CELSR1 SPCS2 MOSPD2 TMEM120B CDC34 RNF180 LPP IL6ST SLC5A3 FAM91A1 FGD5 SENP5 BNC2 SYNPR SLC23A2 NPAT MAN1A1 AKAP5 GPN2 ACADSB TRIP10 SLC71A1 GPR6 ATP2C1 ASCL1 ARL4A TIAM1 CPEB2 IRF2BPL SNX6 EPAS1 DACH1 SPRY3 STAG1 ARPP19 HEPACAM IGF2BP3 CHIC1 FBXO21 CWC22 SERBP1 SLIT1 RYBP ALG3 SPOCK2 BMP2 CADM2 NSG1 MAL CDC42EP3 FBXO30 RAB8B ATP13A3 CAMSAP2 SIK2 STT3B FCHO1 SRGAP1 PLEKHA7 CDK17 IFFO2 CHSY3 SYAP1 RETREG1 BLTP3B LHX1 CDYL KCNJ3 RAP1A HHIP LDB2 ARK2C ASXL2 ARRDC3 KLF11 HECW2 CDK5 NCOA3 TCF4 JMJD1C CIT SORT1 HLTF TOX2 ARMC8 PRKCA MAFF VPS26A DNAJC7 BRD1 XPOT CYRIB ELAVL2 RGS17 BET1 MAGI2 IL18BP HSPA8 RUNX1T1 RWDD4 PLAGL2 CNNM4 MYO10 TBC1D8B PAPPA SLC25A16 GPR75 LRP8 RBBP6 JCAD FAM162B TROAP SOCS1 PIP5K1B C11orf87 ADGRB3 RNF150 ZNF827 ABHD5 ETV1 RABGAP1 KCNQ3 NCKAP1 LRMDA ENPP5 MEIS1 TMEM184B ARMC10 GPR26 FAM89A ZBTB8B TRAF1 FANCM FMR1 DEK FZD7 DDHD1 RSPO1 ABCC5 ZFPL1 RHOC ROCK2 SGMS1 LRP1B SP2 SRF RBBP8 APPL1 RB1CC1 PFN2 PUM2 TNFSF15 BMP2K PRDM16 SPCS3 TOR1A S1PR1 CADM3 GPATCH2L ATXN7L2 CLSTN2 STAU1 PLEKHA3 OSBPL6 IRF9 SNAP29 SYT14 TACC1 VHL PLXNA2 MMP24 RCN2 POU3F3 HS2ST1 LIG3 HYCC1 IQCJ-SCHIP1 MAP2K6 ST6GALNAC6 RRM2B UAP1 BDH1 SURF4 SOX5 TMOD1 ZFPM2 SPEN ZNF770 TNS1 DIAPH2 SOWAHB RHOBTB3 NUCKS1 NETO1 TUT4 DIO2 PTP4A1 IER5L BBX BZW1 NEDD4L POLR1F ZNF516 LHX8 PLPPR1 SUPT20H MAP9 MAGT1 CAV2 SMURF1 HDLBP RFFL SON SCN2A ZBTB43 WNT2B TAFA1 TANC1 SAMD12 UHMK1 CUL4B LRWD1 MAL2 RBMS1 DNAJC28 NECTIN3 SCOC NPAS4 PTPDC1 MTF2 WDR5B PELO KCTD12 CNTN1 GOPC NID2 UBL3 MTMR2 PTPN4 PPIP5K2 NPBWR1 SYNCRIP HGF GADD45GIP1 RYR2 FBLN7 CENPP ARHGEF12 SLC4A4 HOXD8 EXOC5 CEP128 CAST NSG2 LRCH1 CCNT2 ZNF664 PRP4K PIP4P2 CHRM2 EEF2K NIBAN2 CACNA1B THAP2 GNG13 FAM168A CUL2 MED28 KCNE3 FAM199X RPS6KA4 NHLH2 CEP97 RASEF MAP3K1 APBB3 MAP4K3 MED17 CWC25 PRDM10 SH3KBP1 MACF1 DRC5 RGPD4 MOB3C KIT EMC4 MYO1C CD302 INTU HOXD11 DNLZ GAS7 RPS6KA5 TMF1 ZCCHC14 FEM1C VCL HIPK2 PRKG1 HTR2A EIF4E3 PCGF3 LMX1A MRTFB ACTRT3 ST8SIA2 MBD2 MSL2 BHLHE41 MED14 ARHGAP35 DERL2 SMCHD1 BTBD10 RNF128 VANGL1 SLC25A37
